Paper: PMC3612089
Gene lists read by software from the paper's tables and supplementary files (Rummagene). Names were converted to human gene symbols, whatever the organism studied; row order is not kept.

Column: pone.0059867.s011.xlsx-Sheet1-Gene_Name
Caption: **Table S8**  Full Nanostring Data Set For Embryoid Bodies Derived From Retrovirally Reproggrammed Fibroblasts. (XLSX)  Click here for additional data file
Genes (91): ABCG2 ACTB ADIPOQ ALAS1 ANPEP APOE CD34 CD36 CD4 CD44 CDH1 CDH2 CDH5 CDX2 CEACAM1 CRABP2 CRIPTO CTNNB1 DLL1 EN1 FAS FGFR2 FOXA2 FUT4 GATA2 GATA3 GATA4 GATA6 GCG HAND1 HHEX HNF1A HNF1B ICAM1 INHBA ISL1 ITGA4 ITGA6 ITGAL ITGAM ITGAV ITGAX ITGB1 ITGB3 KDR KIT LEF1 MAP2 MAPT MCAM MME MNX1 MYOD1 MYOG NANOG NCAM1 NEFL NES NEUROG3 NGFR NKX2-5 NOG NOTCH1 OTX2 PAX3 PAX6 PAX7 PDGFRA PDX1 PECAM1 POLR2A POU5F1 POU5F1B SDC1 SLC2A2 SNAI2 SOX10 SOX2 SOX9 SPI1 SRF SRY SST STAT3 SYP TBXT TH THY1 TNFRSF1A TWIST1 ZFP42

Column: pone.0059867.s006.doc-0-Pluripotency_Markers
Caption: **Table S3**  NanoString Pluripotency Codeset. (DOC)  Click here for additional data file
Genes (6): KLF4 LIN28A MYC NANOG SOX2 ZFP42

Column: pone.0059867.s013.xlsx-Sheet1-Gene_Name
Caption: **Table S10**  Full Nanostring Data Set For Embryoid Bodies Derived From Sendai Reproggrammed Fibroblasts. (XLSX)  Click here for additional data file
Genes (93): ABCG2 ACTB ADIPOQ ALAS1 ANPEP APOE CD34 CD36 CD4 CD44 CDH1 CDH2 CDH5 CDX2 CEACAM1 CRABP2 CRIPTO CTNNB1 DLL1 EN1 FAS FGFR2 FOXA2 FUT4 GATA2 GATA3 GATA4 GATA6 GCG HAND1 HHEX HNF1A HNF1B ICAM1 INHBA ISL1 ITGA4 ITGA6 ITGAL ITGAM ITGAV ITGAX ITGB1 ITGB3 KDR KIT LEF1 MAP2 MAPT MCAM MME MNX1 MYOD1 MYOG NANOG NCAM1 NEFL NES NEUROG3 NGFR NKX2-5 NOG NOTCH1 OTX2 PAX3 PAX6 PAX7 PCK1 PCK2 PDGFRA PDX1 PECAM1 POLR2A POU5F1 POU5F1B SDC1 SLC2A2 SNAI2 SOX10 SOX2 SOX9 SPI1 SRF SRY SST STAT3 SYP TBXT TH THY1 TNFRSF1A TWIST1 ZFP42
